Paper: PMC4115620
Source: Rummagene, which extracts columns of genes from supplementary tables. Genes are given as human symbols even where the study used another organism, and not in the table's order.

Column: Presentation2.PDF-5-H3K9me3_targets_not_detectable_by_RNA-Seq
Caption: program from the BEDOPS tool set (Neph et al., 2012) (Figure 4B; Supplemental Table **1i**)  (i) Summary of Enriched Loci of H3K9me3; (ii) Gene Ontology by DAVID for H3K9me3-enriched genes in Baboon SVZ Cells; (iii) Integrated analyses for ChIP-Seq and RNA-Seq; (iv) A subset of H3K9me3-enriched genes was characterized as imprinting genes  Click here for additional data file
Genes (47): ADAMTS20, AGA, AKR1E2, ALB, ALG11, ALPL, AMELX, AMY2B, APOBEC3A, AR, ARL6IP6, ASPM, BAX, BHLHA9, C2CD4C, CAMSAP2, CAV3, CBFB, CCDC69, CCL11, CCL4L1, CCR4, CCR6, CD226, CENPP, CENPW, CFC1, CHAMP1, CHID1, CHST9, CLDN1, CMTM7, COL1A2, COL3A1, COX20, COX7A1, CRYBB2, CSTA, CXCL9, CXCR3, CYP1B1, CYP2E1, CYP4F12, SERTM1, SMG9, TOR4A, ZNG1A

Column: Presentation2.PDF-5-Unnamed_0
Genes (73): CASTOR2, CCSER2, CYP4F22, DCAF4L2, DCAF8L2, DDIT4L, DEPDC1B, DPEP1, DPPA2, EDA2R, EEF2KMT, EFHD2, ENPEP, EPYC, EZH2, F10, F7, FAM181B, FAM234A, FBXO22, FBXO8, FCGR2A, FCGR2B, FERD3L, FGF16, FGF17, FOLR1, FOXA3, FOXC2, FTHL17, GARIN2, GARIN6, GBE1, GIMAP4, GIN1, GINS3, GJA10, GLRA1, GOLGA7B, GPR26, GPR78, GREM2, GRXCR1, H2AC15, H2BW1, HBB, HCST, HMX1, HNF1B, HPGDS, HSD17B3, HTR1A, IDO1, IER2, IFNA13, IGF2BP1, IL17F, IL1R2, INTS6L, ISG15, KCNIP3, KCNMB2, KLHL1, KRTAP12-4, KRTAP4-1, LCN9, LILRA3, LMBR1L, NYAP2, OTULIN, OTULINL, TAFA1, TENT5C

Column: Presentation2.PDF-5-Unnamed_1
Genes (56): ETFBKMT, LPAR2, LRRC69, LYG1, LYZL4, MAD2L1, MAGEB1, MAGEC2, MAGED4B, MAP2K3, MATN4, MBL2, MC5R, MCHR2, MCOLN1, METTL15, MICB, MRAP2, MTARC2, MTPN, MZT2B, NDC80, NKX3-2, NLGN4Y, NLRP1, NLRP3, NLRP8, NMI, NPSR1, NXT2, OGN, OR10A6, OR10Q1, OR13C8, OR1Q1, OR2D3, OR2J3, OR4B1, OR52W1, OR5AN1, OR5L1, OR5V1, ORC6, OXTR, P2RY10, PABPC5, PAPOLB, PDCD1, PGA4, PGBD2, PI15, PIWIL1, PLEKHF1, PLG, PLSCR3, PMAIP1

Column: Presentation2.PDF-5-Unnamed_2
Genes (73): CAVIN2, MSMO1, PML, PPP3R2, PRR19, PSRC1, PTGER4, PTGFR, PTP4A3, PYDC2, RAB19, RAB27A, RAB37, RASL10A, RBBP8, RBM15B, RGMB, RHAG, RHOH, RHOJ, RNASET2, RNF144B, RNF222, RPL10L, RPRM, RPS17, SEMA3C, SLC25A31, SLC35C1, SLC66A2, SLCO1A2, SNAI2, SOX14, SOX21, SPAG11B, SPMIP9, SPRR1B, SPTSSB, ST8SIA5, STAC3, STAP1, STARD5, STBD1, SULT1B1, SURF6, SYNDIG1, TACR3, TAS2R13, TAS2R16, TAS2R46, TEX30, TGFBR2, TGIF2LX, THBD, THOC3, TLR5, TMEM108, TMEM114, TNNI3K, TNNT2, TOP3B, TPH2, TREML1, TSPO, TSSK1B, TTC32, TTR, TVP23B, UGT1A1, ZBED1, ZBTB14, ZNF280B, ZNF322

Column: Presentation2.PDF-6-H3K9me3_targets_detectable_by_RNA-Seq
Genes (81): ABCE1, ACHE, ACO1, ACTB, ACTL6A, ACTR1B, ACTR3B, ADNP, AGAP1, AGGF1, AGPAT5, AHSA1, AKT2, ALCAM, ANAPC4, ANKRD50, ANXA7, API5, ARF1, ARFGEF1, ARFIP1, ARGLU1, ARHGAP12, ARHGAP5, ARL14EP, ARL2BP, ARL5B, ARRDC3, ASF1A, ASTN1, ATF4, ATG4C, ATP5PF, ATP6V0E1, ATP8A1, AZI2, B4GALT4, B4GALT7, BANF1, BCCIP, BEND5, BET1, BIRC2, BRI3, BRIX1, BTG3, C1GALT1C1, CA2, CAAP1, CACNB2, CACNG3, CARS1, CCAR1, CCDC127, CCDC90B, CCND3, CCT5, CD47, CD9, CD99L2, CDC16, CDC5L, CDC7, CDH7, CDH8, CDK17, CDO1, CDR2, CEP19, CERK, CETN3, CHCHD2, CHMP4C, CHORDC1, COQ8A, DPH6, HDHD5, WSB1, WSCD1, XPNPEP1, XPO1

Column: Presentation2.PDF-6-Unnamed_0
Genes (80): CINP, CISD1, CKB, CLN8, CMC1, CNDP2, CNN3, CNOT8, CNTN1, CNTROB, COX19, COX7A2L, CPSF2, CRIP1, CSE1L, CSGALNACT2, CSNK1A1, CSNK1G3, CSTF2T, CTBP1, CTDSPL2, CTNNBIP1, CTSB, CTSC, CWF19L1, CXXC1, CYP4V2, CYRIA, DCLRE1C, DCP2, DDT, DDX50, DECR2, DFFA, DHRS3, DICER1, DNAJC1, DNAJC19, DNAJC27, DNAJC3, DRD1, DROSHA, DTWD1, DTWD2, DUSP22, DYRK2, EEF1B2, EFNA5, EIF1AX, EIF4A2, ELOVL4, EMC4, EMP2, ENC1, EP300, ERLIN2, EXOC2, EXOC3, FAIM, FAM107A, FAM168B, FAM174A, FAM20B, FAM20C, FAR2, FBXL3, FBXL4, FBXO3, FBXO30, FCAR, FCHSD2, FDFT1, MIA2, RETREG1, RTL8C, TIMCC, ZC4H2, ZMYND11, ZMYND19, ZNF22

Column: Presentation2.PDF-6-Unnamed_1
Genes (80): CMKLR2, FERMT2, FGF10, FIG4, FLRT2, FLRT3, FN3KRP, FOXJ3, FRG1, FUT9, GABRB3, GABRG2, GALC, GCC1, GDAP1L1, GDE1, GEMIN7, GEMIN8, GGH, GHR, GINM1, GJA1, GLOD4, GLRX5, GMDS, GMNN, GMPS, GNG7, GNPDA2, GNPTG, GOLGA5, GORASP2, GOSR1, GPAM, GPHN, GPR37, GPR75, GPR85, GRAMD2B, GRB10, GRID1, GSKIP, GSTO1, H2BC12, HADH, HAX1, HECTD1, HEXA, HNMT, HS3ST5, HSBP1, HSPA13, HSPA5, HTR2A, HTRA1, HUWE1, IAH1, ICA1, IFNGR1, IGF1R, IKZF2, IL6ST, ILF2, IMMP2L, IMP4, IMPACT, INPP4A, INPP5K, IRF2, IRGQ, JAK2, JKAMP, JUN, KCNJ2, KCNQ5, QTMAN, SLC71A2, ZNF518B, ZNF596, ZNF671

Column: Presentation2.PDF-6-Unnamed_2
Genes (80): ADGRL3, KIF3C, KIN, KLF3, KLF9, KLHL22, LANCL1, LARP4B, LCMT1, LCORL, LEPROTL1, LHFPL2, LLPH, LMBRD1, LRAT, LRP12, LRRC40, LRRTM1, LRRTM2, LRRTM3, LSM14A, LYAR, LYPLAL1, LYRM9, LYZ, MAK16, MAP1B, MAP3K12, MAPK10, MAT2B, MCM4, MDM2, MED13L, MED23, MEF2A, MGAT1, MLF1, MMADHC, MOBP, MPHOSPH10, MPHOSPH6, MRPL10, MRPL41, MRPL57, MRPS16, MRPS17, MRPS28, MT3, MTA3, MTAP, MTDH, MTMR6, MYO6, MYT1L, NAB1, NANP, NAP1L3, NAPA, NAPG, NBN, NCAPG2, NDFIP1, NDN, NDUFV2, NECAP2, NEFL, NEGR1, NFKB1, NIPA2, NKX6-2, NLGN1, NOC4L, NOL4, NOTCH2, NPTX1, NPY1R, NSMCE3, YBEY, YES1, ZBED4

Column: Presentation2.PDF-6-Unnamed_3
Genes (80): IFT22, NRGN, NSFL1C, NT5DC1, NTRK2, NUDT7, OAT, OCIAD2, OGDHL, PACRG, PCDH17, PCDH9, PCGF3, PDCD10, PDE1A, PDE4B, PDE8A, PELO, PET117, PEX13, PEX26, PGK1, PHKB, PIANP, PID1, PITHD1, PKNOX1, PLAC8, PLCB1, PLS3, PNMA1, PNPLA4, PNRC1, POLE3, POLE4, POLR1D, POLR2D, POU3F4, POU5F1, PPFIA2, PPID, PPM1B, PPM1D, PPP1R12A, PPP2R1A, PRMT2, PRPSAP1, PRRG1, PSMA2, PSMA3, PSMB1, PSMD1, PSMG2, PSPC1, PTEN, PTP4A2, PVR, PXMP2, RAB18, RAB1A, RAB5A, RAB6A, RABAC1, RABL2B, RALA, RALYL, RANBP6, RAP1A, RARS1, RASGRP3, RBFOX2, RBPJ, RFC5, RGMA, RGS2, RGS5, RGS6, ZNF287, ZNF32, ZNF345

Column: Presentation2.PDF-6-Unnamed_4
Genes (80): RHOU, RIC3, RIOK2, RIT2, RLIM, RNASEH1, RNF103, RNF14, RNF141, RNF187, ROCK2, RPL10A, RPS13, RPS2, RPS23, RPS29, RPS3, RPS7, RPSA, RSL24D1, RTN4, RWDD3, SAP18, SCAMP5, SCFD1, SCN1B, SCYL2, SDR42E1, SEC11A, SEC23A, SEC62, SELENOP, SERPINB6, SERTAD2, SH2D5, SHMT1, SIKE1, SIN3A, SLC1A1, SLC1A3, SLC25A26, SLC25A3, SLC2A3, SLC31A1, SLC35F1, SLC39A10, SLC4A8, SLC7A1, SLC8A1, SLITRK1, SLITRK2, SMAD4, SMYD3, SNAPC3, SNCG, SNRK, SNRPD3, SNRPN, SNTA1, SP4, SPATA2, SPIN3, SPOPL, SRSF7, SS18, SSU72, ST3GAL1, ST3GAL5, ST8SIA4, STAMBP, STARD13, STARD4, STK24, STMN2, STX8, SUCLG2, SUPT3H, XPOT, ZNF250, ZNF770

Column: Presentation2.PDF-6-Unnamed_5
Genes (80): CDC50A, GALNT17, SUPT5H, SV2B, SVIP, SWAP70, SYBU, TBC1D19, TBC1D4, TDP1, TFPT, TFRC, THAP1, THBS3, THOC2, TIMM10, TIMM8B, TMBIM6, TMCC1, TMED5, TMEM106A, TMEM106B, TMEM117, TMEM126B, TMEM156, TMEM170B, TMEM184C, TMEM47, TMOD1, TMPO, TMSB4X, TNKS, TOLLIP, TOM1L1, TOMM70, TPBG, TPRG1L, TRAM1L1, TRIB1, TRIM22, TRMT5, TSN, TSPAN15, TSPAN5, TTL, TUFM, TUSC3, TWSG1, TXN, TXNIP, TXNL1, TXNL4A, UAP1, UBE2E2, UBE2E3, UBE2F, UBE2M, UBE2V2, UBE3A, UBFD1, UCK1, UNC50, URM1, USP15, USP46, UST, UTP23, VKORC1L1, VMAC, VMP1, VPS26B, VSTM2L, VTA1, VWA1, VWF, WDR12, WDR37, ZC3H7A, ZNF501, ZNF790

Column: Presentation2.PDF-7-H3K9me3-enriched_imprinting
Genes (9): ADGRL3, AGPAT5, JKAMP, MAPK10, NEGR1, NKX6-2, ST8SIA4, THAP1, WSCD1
